Paper: PMC9596373
Source: Rummagene, which extracts columns of genes from supplementary tables. Genes are given as human symbols even where the study used another organism, and not in the table's order.

Column: 41379_2022_1112_MOESM2_ESM.xlsx-ST4_-_WES-Gene
Caption: each group is presented in Table 1. Additional details are provided in Supplementary Tables **ST1**  Supplementary tables
Genes (691): ARMCX4, RBL2, HSP90AB1, AFF2, EEFSEC, KANK3, MAML3, DENND2B, ABCA1, ITGA9, MAP2K4, LNP1, BRCA1, CTNNA1, TMEM132C, CNTN5, MYH9, MRPL27, NUP98, SBNO2, APOBR, FBXO43, BSN, VPS51, TPSAB1, TMEM191C, ATXN2, PIK3CD, NSD2, ZNF837, TAF15, NFE2L2, HLA-DQA2, FCGBP, TSPAN4, HLA-DQA1, OR4C11, CFHR4, OR2T2, HCAR3, MRPL14, SHC2, MYOM2, ANKRD66, SDHB, PABPC3, TBC1D31, HLA-DQB1, MAOB, TDRP, EPHB4, PCYOX1L, CCDC85A, MITF, PIK3C2B, TMEM63B, RAD17, NOTCH3, UNC5CL, CAMTA1, SIRPB1, MDFIC, KDR, ZDHHC11, SCN11A, MN1, LRP1B, RASEF, BIRC2, IGFBP1, SDK1, ZNF717, DCC, SUFU, PABPC1, TEX15, ZBTB11, REV1, ZNF107, TNXB, DAXX, G6PD, TRIM37, TAF7, ADAMTSL3, PTX3, ITGA10, ARHGEF25, RNF213, ZSCAN5B, BCR, SRPX, DNAH6, TSPAN16, DTX2, BRCA2, SAMD9, ITGB6, HTT, ZNF98, MYH11, PDXDC1, NUP42, PRSS2, KLRC2, ADAMTS2, FANCD2, SVIL, TRIP11, NIN, SERHL2, POLR1G, USP6, NOTCH2, COL25A1, OR4C45, GATA3, XRN1, TMPO, OR2T35, AKAP9, SRRD, MUTYH, TRIM61, MBTD1, EFHD1, PRDM1, AKAP7, EPHB2, KRT7, NUSAP1, PIBF1, NCOA4, SLC49A4, KDM5D, ESRRA, KAT8, CCDC74B, EEF1AKMT1, TRDMT1, SPATA31F1, RBMX, RALGAPA1, VPS13B, KRTAP5-1, NTRK1, SLC5A10, KIZ, CUBN, OR2T5, MROH9, DST, PRSS1, VCX3A, SRGN, ADGRL3, SLC7A8, LAS1L, CLTC, VCF2, PAM, NUTM2G, APC, TPRX1, INF2, CYP2A13, IDH1, SMO, CYP21A2, SLC38A10, PLCG1, VPS13C, ANO8, TAS2R19, CROCC, OR5M3, LARP1, LILRB3, LARGE2, NEB, USP9X, ZNF777, FGFR4, JAK2, KMT2C, MFF, DCAF11, CARS1, CPLANE1, BTLA, KIT, KAT6B, TECTA, PIK3AP1, PRAMEF1, GXYLT1, KRT18, RAB3GAP2, ZNF141, PDGFRB, KDM5C, MAST4, KIAA1549, BTBD8, SDK2, TRIM49C, NSD1, CHEK2, TAF1, DRD4, MUC20, KLHL2, MAF, DNAI3, NEGR1, PTH2, TPTE2, S1PR2, DICER1, MTCH2, RUNX1, NLRP2, FOXP4, VCX3B, PRSS27, ADRA1D, STAG1, TIAM1, TAF1L, INTS8, CREBBP, ERAP2, COL21A1, HLA-B, LENG1, FOXD1, MS4A15, GPSM1, BCOR, GTF2IRD1, POM121L2, TAS2R43, TAS2R30, ATP13A3, MARK1, PAX7, SLC26A3, FAM114A2, CEMIP2, ZXDA, TFG, CDH11, ZDHHC13, ERCC2, ZNF492, PDLIM5, SEC14L1, TGFBR2, THOC2, SETD2, KMT5A, ANKRD30A, ARAP3, UBR5, AHNAK2, CFTR, TP53, XIRP2, GOLGA8A, GRSF1, WASHC2A, SCPEP1, TIMM8A, OR10A2, USP36, SLC12A5, FANCG, SYN2, IGSF6, MYH6, KDM5B, ZNF595, CENPQ, NUTM2A, BLM, TSC2, ANKZF1, MUC5B, CRYBG2, MAP3K1, NOP53, EP400, IRS2, RNASEL, EIF1AY, MUC16, BRAF, CASZ1, APBB1IP, CPEB2, VPS13A, OTUD3, PTEN, PAPSS2, ZXDB, CNPY3, CACNG8, NOXA1, BAP1, RASA4, CARD11, BRD4, EPB41, ARHGEF5, NFE2L3, ZAN, FBXW10, ARSF, SLF1, XPO1, OR4A16, CTSD, MTMR8, HLA-DRB5, STK35, FHAD1, MPP1, CEL, RABEP1, CNOT1, KCNJ4, BOD1, TCF3, SDHA, IER5L, MCM2, GGT1, RNF169, CD177, OGA, AKAP13, SFI1, TPTE, SAPCD2, HS6ST1, PCNX4, P3H2, TTYH1, LRBA, PPP2R2B, IFI30, CEP89, ATG3, CFAP263, COL5A1, PSMD12, LVRN, GRAP, PIK3CA, CREB3L1, CSF1R, IFT56, ERBB2, NEK1, BRD3, ISOC1, OR2T34, KMT2D, ATRN, FAF2, IFT70A, TEX12, SLFN12, MFRP, CTDSP2, STAT6, IFNLR1, FBXL5, TPSB2, DYNAP, CCDC7, BARHL1, EN2, PLEKHO1, ZEB2, CILK1, TSC1, ANXA2R, GLI2, EGR2, FH, FAM20C, SLC13A1, RGS14, RECQL4, DMBT1, FLT4, COBL, MAP1B, OR2W1, ZNF322, RANBP2, PMS2, PARP1, RRP36, CTBP2, FUS, GARIN5B, CCNE1, PLCH2, WDR31, CDH1, IKBKB, GRIA1, SHANK3, NUMA1, CYP2D6, ALK, NPEPPS, PRIM2, CACNA1A, TRMT1L, MCL1, UTF1, MNDA, ECPAS, SMC4, POLDIP2, L1TD1, PRSS33, ARID1A, ACOT4, PYHIN1, ABCD1, RARS1, ANKRD30B, RAPGEF3, MED23, BCL9, SLC13A3, ZNF100, SF3A2, ADGRA3, CDC27, ROS1, MAFA, CHRDL2, MSH2, USP28, HELZ, EZH1, VCX, LTF, TMEM191B, SEZ6L, ZNF880, RNF20, HLA-DRB1, PKDREJ, CD24, GNAL, AR, MTOR, UVRAG, CCDC18, POLD3, UBQLN3, NUP188, HECTD2, CHEK1, TMEM128, THEMIS2, TBC1D26, KIF5C, PCDHA9, SMAD6, SART1, MYCN, EGFR, SAMD11, OR2L8, CCDC66, MTRR, CHD3, HS3ST3A1, H3-3A, NSF, BUB1B, FMN2, RRN3, ATM, RGPD4, BCLAF1, GCC2, PABPC4, TIMCC, PSPH, ASPSCR1, ICE2, OR2T29, OR8B3, TRPM6, HSD17B13, ZNF594, CDK13, KIR2DL3, ZNF667, COPZ2, PARP4, ASTN2, HBG1, INPP4B, LAGE3, SHOC1, NOTCH4, MGAM, TGM7, ATXN3, ARID2, PDPR, DPYD, CFHR1, ERBB3, CRB2, AMOTL2, NUF2, ANKMY2, HERC2, CSH2, CISD2, ARNT, MYC, PRC1, MUC6, AGAP3, RILP, MLH3, UTRN, ZNF443, ZKSCAN4, DDX31, TPM3, IL33, ANKRD36, DHRS11, TDG, CALML5, FOLH1, AKT1, KLC3, KLHL40, SLC35E2B, MAGEA1, GNAS, AFF3, OTOP1, CPNE4, MAGI1, AMER1, OR8U1, ARHGAP17, ASTN1, MATR3, LMTK3, CEP170, CBL, CCNQ, ZNF285, MTRES1, HNRNPF, JAK3, ESR1, AK9, PTCH1, NLRC5, ADAMTS7, SYNE1, ABCA10, MON2, IL7R, SSH2, CNGA1, SLC2A4RG, PLA2G1B, FOXO3, PRKDC, TRRAP, FRG1, CATSPERT, LEUTX, ALMS1, ODAD2, RUFY3, MAP3K9, LYZL2, NRAP, CDK6, CITED4, NBPF6, FANCA, ULK1, GYPB, SSX1, CPAMD8, SORD, PRSS3, SF3B1, FCGR3B, DLL3, RCN2, IKBKE, ZNF816, PNMA8B, RBFOX2, FMNL1, STEAP1B, PDGFRA, NUTM2F, GAREM2, BCL6, ZNF384, CELSR1, DRC11, KIR2DS4, RALGDS, CLIP3, SMARCA4, NCKIPSD, DDR2, ZNF444, SYNPO, TAS2R31, FCRL5, NUTM1, TERT, DNAH3, GOLGA8B, ANKRD31, PDE4DIP, ACSM2A, TRPM3, RFC1, SP3, SUZ12, HYDIN, LRRC37A, ANK1, PRB1, DDX25, FAM89B, ASXL1, PER1, CRTC1, KIR3DL1, CEP97, PRR35, PRCC, SDHAF4, DDB2, TAS2R46, NPBWR1, C2CD4A, FAM185A, TPSD1, PKD1, C6orf132, FAM131C, FOXE1, RBBP6, TTN, CLIC6, ZNF407, ENO1, GAS1, GBP7, OR4N4, NOTCH1, TULP3, CTRB2, ARHGAP10, PLCL2, ACOT2, FRG2C, KIF14, PCMTD1, FAM8A1, NEBL, ATAD2B, MDM4, ZNF655, BRSK2

Column: 41379_2022_1112_MOESM2_ESM.xlsx-ST5_-_NGS_panel-Gene
Caption: each group is presented in Table 1. Additional details are provided in Supplementary Tables **ST1**  Supplementary tables
Genes (139): ZFHX3, ERBB2, FAT1, ROS1, CBL, CHD3, CHD9, TRRAP, PKD1, ANKRD26, SAMD9L, EP300, FLT3, PBRM1, MALT1, IGF2R, MST1R, RUNX1, UBR5, ZNF750, TCF7L2, KMT2C, THAP12, GLI2, FAT2, ZNF471, NUMA1, BCLAF1, KDM6A, PRDM1, PGR, FANCC, TET2, SMARCC1, CHD6, SH2B3, SLX4, SETD2, NIPBL, TP73, CTNND2, CCND1, MYB, WASF3, GATA6, MSH3, PXDNL, BRCA2, GATA2, RHOA, VHL, GLI1, RAD51C, PDGFRB, PIK3R1, THBS1, ESR1, MLH1, IDH2, EP400, SDHA, MGA, IRF4, CHEK2, PHOX2B, ASXL1, ATRX, RAB40A, APC, ERBIN, MSH2, ZNF292, KANSL1, TNF, TP53, KDM5C, ATM, TSC2, APC2, NTHL1, PTEN, DNAJC21, WDR74, FBXO11, CHD4, SRCAP, BIRC3, CSF1R, IRF8, LCK, FLT1, NF2, EPPK1, NOTCH3, WRN, PPP6C, JAK3, PIK3CA, ADGRB3, STAG1, LDLRAP1, FANCF, CYFIP1, SNCAIP, IL6ST, FLT4, SMARCD1, PIK3C2B, GNAS, ARID1B, SPEN, NOTCH1, EPHA5, JAK2, PTPRD, SETDB1, BRCA1, CDH1, NCOR1, EZH2, HRAS, SLIT2, RET, CHD8, FANCM, MPL, SMARCD3, AR, POLE, CHD2, ATR, NBN, FAT4, FGFR3, SETBP1, CIC, CUX1, TP53BP1, RAD50
